Paper: PMC12883145
Gene lists read by software from the paper's tables and supplementary files (Rummagene). Names were converted to human gene symbols, whatever the organism studied; row order is not kept.

Column: ACEL-25-e70398-s005.pdf-2-Most_upregulated_genes
Genes (8): EGR1, GNAS, CLEC6A, OPHN1, PRKACB, CDC42, DYNLT5, CDKN1A

Column: ACEL-25-e70398-s005.pdf-3-Most_downregulated_genes
Genes (19): SNAP25, KIF27, CKM, SH3RF1, TRPM4, MS4A3, RALGAPA2, SFN, MT-ND3, NDC80, MT-ND2, FNBP1L, PAK3, ANK3, ATP11A, MT-ND1, MKRN3, USP6NL, SYT8
